Paper: PMC10643621
Source: Rummagene, which extracts columns of genes from supplementary tables. Genes are given as human symbols even where the study used another organism, and not in the table's order.

Column: 42003_2023_5543_MOESM5_ESM.xlsx-S5_WB_Spinal_Cord_P3-6-11-Unnamed_0; 42003_2023_5543_MOESM5_ESM.xlsx-S5_WB_Spinal_Cord_P3-6-11-Unnamed_4; 42003_2023_5543_MOESM5_ESM.xlsx-S5_WB_Spinal_Cord_P3-6-11-
Caption: Supplementary Data 2
Genes (6): TH TPH2 COMT DDC MAOA MAOB
